Paper: PMC4509773
Source: Rummagene, which extracts columns of genes from supplementary tables. Genes are given as human symbols even where the study used another organism, and not in the table's order.

Column: 12885_2015_Article_1548.nxml--Gene
Genes (6): KRT19, SNAI1, FOXC2, SNAI2, ZEB1, TWIST1
